Source: Rummagene, which extracts columns of genes from supplementary tables. Genes are given as human symbols even where the study used another organism, and not in the table's order.

Genes (94): AKT2 ALK APC AR ARFRP1 ARID1A ARID2 ASXL1 ATM AURKA BCL2L1 BCOR BIRC3 BRAF BRCA1 BRCA2 CCND1 CCND2 CCND3 CCNE1 CD274 CDK12 CDK8 CDKN2A CDKN2B CEBPA CREBBP CTNNA1 EGFR EML4 ERBB2 ETV6 FGF19 FGF23 FGF3 FGF4 FGFR1 FLT1 FLT3 GNAS GRIN2A HSD3B1 IRS2 KDM5A KDM5C KDM6A KEAP1 KEL KIT KMT2C KRAS LRP6 LYN MAP3K1 MCL1 MERTK MLH1 MTAP MYC NBN NF1 NFE2L2 NFKBIA NOTCH1 NOTCH2 NSD1 PARP4 PAX5 PCLO PDCD1LG2 PIK3C2B PIK3C2G PIK3CA PRDM1 PRKAR1A PTEN RAD21 RAD52 RAF1 RARA RB1 SF3B1 SLIT2 SMAD4 SMARCA4 SRC STK11 TERT TNFAIP3 TOP1 TP53 VEGFA XPO1 ZNF217
Column: 41467_2024_55251_MOESM6_ESM.xlsx-Sheet1-Supplementary_Data_2_Distribution_of_mutation_subtypes_across_different_cancer_types_for_each_of_the_95_significant_prognostic_genes

Genes (50): AKT2 ALK APC ARFRP1 ARID1A ARID2 ASXL1 AURKA BCL2L1 BRAF BRCA1 BRCA2 CCND1 CCND3 CCNE1 CDKN2A CDKN2B CTNNA1 EGFR EML4 ERBB2 FGF19 FGF3 FGF4 FGFR1 GNAS KDM5A KDM5C KEL KIT KMT2C KRAS MAP3K1 MTAP MYC NF1 NFE2L2 NOTCH1 PIK3C2B PIK3CA PTEN RB1 SMAD4 SMARCA4 STK11 TERT TOP1 TP53 VEGFA ZNF217
Column: 41467_2024_55251_MOESM8_ESM.xlsx-Sheet1-Unnamed_2

Paper: PMC11686316
